Gene lists read by software from the paper's tables and supplementary files (Rummagene). Names were converted to human gene symbols, whatever the organism studied; row order is not kept.

Genes (256): ATF6 PDIA5 UGGT1 DDRGK1 ERP29 SDF2L1 SVIP FGF21 CASP4 TP53 JKAMP CREB3L2 SHC1 OS9 EDEM1 SEC31A ANKS4B DNAJC3 CTDSP2 RASGRF2 FLOT1 HERPUD1 ATF4 CUL7 UFC1 AIFM1 NIBAN1 EXTL2 JUN ERP44 UBXN6 RHBDD1 UBE2G2 UBE4A EIF2B5 EXTL1 FBXO6 THBS4 UBE2J2 ATP6V0D1 USP25 TMEM129 SEC61B FKBP14 USP19 TSPYL2 DNAJB9 PDIA2 NRBF2 STT3B UBE2J1 TRIM13 BAK1 ACADVL ALOX15 KLHDC3 FAF2 RNF139 ATXN3 GOSR2 FCGR2B DDIT3 TRAF2 HSPA5 UFM1 UBE2K EEF2 MAN1B1 CCND1 POMT2 PPP1R15B DNAJC10 TNFRSF10B TMEM33 RCN3 SERP1 PARP16 IGFBP1 TRIM25 RNF183 FBXO2 DAB2IP DCTN1 ATP2A1 ASNS CREB3L3 PPP2CB RNF186 AUP1 UGGT2 CHAC1 MAP3K5 UBXN1 ERP27 APAF1 FOXRED2 UBQLN2 CFTR STUB1 NFE2L1 CREB3L4 DNAJB12 TMCO1 TTC23L TRIB3 TMEM117 XBP1 PIK3R2 UBE4B CCL2 TMBIM6 P4HB PMAIP1 PDX1 GORASP2 WFS1 EIF2AK4 LMNA ERN1 COPS5 CTH TATDN2 YOD1 ARFGAP1 TMUB2 ATF3 SERP2 MBTPS1 PIK3R1 DNAJC18 EXTL3 BOK NCK1 BHLHA15 NFE2L2 SERINC3 EIF2AK3 CERT1 USP13 ERLIN2 NCK2 RASGRF1 ERLIN1 GRINA LRRK2 SESN2 PML VAPB ATG10 DDX11 EDEM2 KDELR3 ZBTB17 UBQLN1 ANKZF1 WIPI1 MANF SEL1L TLN1 CEBPB HM13 ADD1 PDIA4 PDIA6 ATF6B SYVN1 UBXN4 CXXC1 NPLOC4 TMX1 CAV1 EIF2AK2 PREB HDGF EIF2S1 PTPN2 DNAJB11 RNFT1 UBAC2 RNF5 BBC3 VCP MAGEA3 GFPT1 PSMC6 DERL2 GSK3B CLU BCAP31 SRPRB TMEM67 MBTPS2 PDIA3 BCL2L11 DNAJB2 PTPN1 DERL1 ATP2A2 STC2 CREB3 SRPX EP300 RNF103 RNF121 SIRT1 BCL2L1 HSP90B1 HSPA1A TMUB1 TOR1A PLA2G6 THBS1 TPP1 SSR1 UBA5 CREB3L1 PARK7 SGTA RNF185 SGTB SEC16A DNAJB14 ERLEC1 BCL2 ITPR1 AMFR BFAR BRSK2 TARDBP YIF1A CALR CCDC47 HSPA13 PPP1R15A HYOU1 DERL3 ERN2 CDK5RAP3 SULT1A3 GSK3A PPP2R5B EDEM3 OPA1 TBL2 GET3 TMTC3 UBXN8 TXNDC12 RNF175 AGR2 GET4 FICD SCAMP5 SDF2 BAX USP14
Column: 12967_2023_4547_MOESM17_ESM.xlsx-MSigDB_ERS_genes-x
Caption: as the input genes of unsupervised clustering. These genes were summarized in Additional file **17**  Additional file 17. Table S2: ERS related genes identified in this study

Genes (784): CDKAL1 ERP44 TCF7L2 UBQLN4 KTN1 CLN3 COPB1 NCK1 UBE2G1 SDF2L1 CYP21A2 DHCR24 AVP VDAC1 CRH APP VCP ITPR1 GSTP1 GPT QDPR CASP4 CASP3 KNG1 AMFR CDK5 MAPK9 CCR6 DCN KEAP1 SEC16A CYB5R3 SOD2 LGI4 CD36 CDK1 LPL DNAH8 NCK2 MATN1 RYR1 TLR4 TOMM40 TNFSF10 CLU COG7 HLA-DRB1 TXNDC5 NSFL1C LRRK2 STX18 HMGB1 NPY SCAP PSMD2 KPNB1 MAP3K5 SEC62 SURF4 SELENOK ERP29 SLC37A4 CNGA3 F9 MAP1LC3A MAP1LC3B HTT UBXN4 TMEM214 ATM GET3 ALG3 MANF KDELR2 M6PR RNF5 KCNJ11 SHH JUN RPN1 TXNIP VWF PDIA2 COL9A3 PRDM10 COL9A2 ICAM1 FAF2 FOS EIF2AK3 UBQLN1 GATA1 INS SREBF1 CDC42 TAPBP ABCC8 MAP2K1 EDEM1 FMR1 TRPC1 RELA RYR2 SELENON TNFSF11 CUL1 CDKN1A PDIA6 ERLIN1 MAP2 DSG2 PPIB RPSA EDEM2 MAPK10 XDH ECPAS CXCR4 TRIP11 PTH GUSB BOK ESYT1 SEC24C MDM2 COMP ATXN3 DPAGT1 ADRB2 ATF3 BAK1 STAU1 PPP1CA UBE2J1 BACE1 TRIM13 G3BP1 GORASP2 CST3 TPP1 SSR4 PRKCD RB1 VKORC1 UBE2D1 NGF SSR2 TRIB3 NOS3 CDKN3 FOXO1 RYR3 TNF LMAN2 TGM2 FGFR3 ERN1 IL7 CPT2 BRSK2 NLRP3 ZFAND2B RCN2 PRKAA2 SERPINA3 CCND1 TTN TTR CASP12 SHISA5 MTTP DNAJB12 CXCL8 ERP27 DDOST DUSP19 SSR1 ITPR2 GOLPH3 CREB3L3 PTGIS STAT3 HSPA1L DMPK CYBB ERAP2 DNAJA1 JPH3 MMP9 GOSR1 HMGCR NOS2 ATXN2 ARSA OSBPL8 FN1 CASP7 PNKD BAX ARSG IVL NQO1 MYH6 PKP2 BET1 ERMP1 PRKN TP53 KRT14 JPH1 OS9 SLC26A2 JPH4 VCL ATP2A1 GJA1 CDIPT TOR1A SCN4A PLOD2 OSBPL3 POR CAPN1 FUS CYP1A1 AIF1 BMP2 SAR1A CD8A JKAMP MAP2K7 TMEM117 FOXRED2 SIRT1 IFNG HSPH1 ANXA5 ATF4 DES DDIT3 TLR9 C1R CACNB4 SOD1 GPR37 STING1 PXN CASP2 APAF1 MAPKAPK2 PARK7 HSPA1A RBX1 CAV1 ZDHHC6 PRKAA1 PDIA3 HLA-DRB3 ALG13 SCD SEC61B UBA52 ITIH4 UBE2D2 ERO1A AIFM1 CERT1 ITGB1 UBE2G2 CREB3L1 EIF2S1 SERPINC1 PDCD6 MATN3 THBS1 TFRC NOTCH1 SRPRB AGTR1 HLA-DRA HIF1A LEP CCL2 VAPB GPX1 SEC11A ALG2 SEC63 PIEZO1 ERLEC1 RECK NNT TRPC4 EPM2A HEXA LIPC CKAP4 ZC3H12A ARSH DPM1 TXN GSR CD40 TH LDLR APOE BCL2 IER3IP1 SYVN1 RNF185 ERN2 TMEM259 GABARAPL1 CIB1 ADIPOQ SELENOS SET EEF1A1 UBC GBA1 PKD2 KCNE1 UGGT1 INPP5K LPIN1 RRBP1 RNFT1 GSTM1 STBD1 EDNRA FABP1 CHERP SEC13 PARP1 HSD11B2 ACAN RTN3 CANT1 NPPB GET4 VAPA SEC23A ERO1B CSTB TRAM1 DNAJC3 UBL4A OPA3 SERPINA1 CD4 GJB2 RTN1 SREBF2 CYBA HYOU1 SRC RPN2 PPARG SEC23IP SGPP1 SQSTM1 GBF1 HSD11B1 AKAP9 STT3A BCL2L1 CALHM1 MARCHF6 MYOC EDN1 SRP68 IL6 CASQ2 PPARGC1A SERPINA7 NOX4 BAG1 G6PC3 ESYT2 ORMDL3 HLA-B MOGS NFE2L1 MAPT SEC61G SOX9 SKP1 OXT RAB2A TRAF2 ATF6B TLR2 HSPA9 ALG1 MBTPS1 TRPV4 YKT6 USO1 SERPINA2 SEC31A AGER DYSF BNIP1 ARL6IP1 UBXN8 P4HTM CACNA1C ATP2A2 HSF1 CTSK MGST1 SERP2 CES1 TMED9 MGAT5 DNAJB11 SEL1L CCDC88B HERPUD1 UBE4B RSAD2 ERGIC3 PRDX4 HFE ATF6 STARD3 ADAMTSL1 COMT PINK1 SLC8A1 FKBP10 SGPP2 DERL2 COL9A1 FURIN JUP COPA ABL1 FOXO3 CRP PTPN1 PPP1R15B TRAPPC2 MIA2 IGF1 TERT HSD17B10 CAPN2 G6PD WNT1 ELANE SESN2 COL1A1 AUP1 C1S TMED10 GABARAP STX17 BECN1 INSIG1 RTN4 STUB1 EGFR DMD RCN1 ORAI1 RUNX2 SFTPC SCN2A EIF4E DNM1L RAB1A PSEN2 NPLOC4 SERPINE1 EIF2AK4 FICD STIM1 PPP1R15A BRCA1 DSC2 PON1 FKBP14 DNAJB9 PLA2G6 CALM1 TARDBP TMCO1 CLCN1 HSPA6 HSP90AB1 ELN MAPK1 ERGIC2 G6PC1 GLA DNAJB2 MFN2 TNFRSF1A TGFB1 ICMT SGK1 MPO RAC1 PRKCA MBTPS2 CYB5R4 TF GSK3B SP1 IGF2R CASP8 TUSC3 DERL1 IL1B H6PD LMNA IREB2 SERP1 APOA1 SELENOF KCNQ1 DAB2IP MYH7 CRYAA ATP2A3 NPC1 WFS1 VIM HSPA5 ACTC1 GCG UGT1A1 HSPA1B UBE2D3 TMTC3 PTK2 CLGN TXNDC12 PIK3CG EIF2AK2 PIGN PRL ESR1 MMP2 MCL1 HSD17B12 BDNF TFG C9orf72 TGFB3 PML CP CASQ1 DSPP MAPK3 BCAP31 FAS APEX1 PIK3R1 GPER1 HLA-A TAP1 TMED2 LRP5 SHC1 TNFRSF10B BAG6 YOD1 GOLGA2 TMED7 ADAM10 MAPK8 SCFD1 MYC EEF2 PLN RAB6A HSPD1 SSR3 CFTR CASP9 KDELR1 CAV3 CRYAB CYB5A RNF139 CAMK2G COL10A1 NFKB1 BCL2L11 SIL1 BBC3 PRDX1 NR3C2 GANAB SCAMP5 XBP1 KDR FASLG UBE2J2 PSMA5 DRD5 SIGMAR1 NR3C1 SCG5 GFAP CTNNB1 TMED4 DSP TMBIM6 PCSK9 MAPK14 EIF2AK1 EMD NUPR1 AGR3 SLC6A4 SPP1 CTSD FKRP TEX264 STIP1 GP6 RNF186 TMEM43 SGTA AKT1 SEC22B ACP1 CYCS USP19 HSP90AA1 HSP90B1 TG KCNH2 CPQ CTSB PKD1 PON2 FBXO6 SEC23B VCAM1 NGLY1 TAP2 CAT RPS27A SCN5A SRPRA APOB SVIP CYP2E1 SLC2A1 LNPK ELAVL1 RAB10 F2 COL1A2 GAPDH EDEM3 TRPM4 SOAT1 OSBP MAN1B1 UFM1 NOS1 ACE HSPA2 PTPN11 RAB1B PPARA PRNP TYR RER1 EPO FLNB BGLAP CANX SLN DDRGK1 MAN2A1 TMX1 HM13 MAPK8IP1 RHBDD1 SEC61A1 PMM2 LMAN1 TMEM33 DSG3 ANK2 BSG INSR COL2A1 CRHR1 ENO2 HSPB1 HP FKBP5 ALG11 SPAST TTPA JPH2 PTEN VEGFA TMCC1 TIA1 ATP2C1 PRDX5 PSEN1 SAR1B UBE2K AFP EBP BSCL2 UGGT2 CREB3 ASPH DNAJB1 ITPR3 SEC24B SERPINH1 P4HB IGF2BP2 UFD1 SERPINI1 IL10 APOA4 PTGS2 CISD2 U2AF1 TFEB AGR2 TRDN UFL1 NFE2L2 EGR1 HSPA8 TMX3 CACNA1S CALR CREBRF DHCR7 HSPA4 PRKCSH UBAC2 NLRP1 DNAJC10 CYP1A2 PDIA4 PTGS1 NHLRC1 CEBPB SNCA CREB3L2 POMC CCDC47 ERLIN2 CALR3 IAPP HMOX1 SNAP25 CDH2 MTOR RHOA F8 CREB1 ERAP1 TOR1B CR2 AQP11 ALB FPR2 UBB TMEM208 HTRA2 SEC31B MAN1A1 ALOX15 UBQLN2 DPM2 EGF DERL3 NOTCH3
Column: 12967_2023_4547_MOESM17_ESM.xlsx-Genecards_ERS_genes-x
Caption: as the input genes of unsupervised clustering. These genes were summarized in Additional file **17**  Additional file 17. Table S2: ERS related genes identified in this study

Genes (875): UBXN8 DDOST ENO2 STT3B CASP2 SNAP25 ADAMTSL1 IREB2 PRKN MPO STING1 CRP IL7 ANKZF1 PREB CASP4 CHERP SERINC3 ABCC8 KCNE1 TMEM214 BAG6 CYP1A1 SPP1 HSPB1 CR2 EDEM2 HSD17B12 PMM2 DNAJB14 PDIA5 TMCO1 FOS HERPUD1 TG LRRK2 UBE2J2 SYVN1 ITPR3 TRDN KEAP1 FKBP5 TRAM1 COL2A1 AMFR SGPP1 PCSK9 SELENOF SKP1 PLN EGR1 MAPK9 CERT1 ERP44 VAPA PDIA4 CISD2 FAF2 COMT RNF139 OS9 NOS1 RSAD2 PON1 TAPBP FN1 MTOR TRIM25 RBX1 TMTC3 GJB2 RAB1B FLNB PXN BAK1 HSPA1A SET EIF2S1 SRC FICD RAB1A RCN3 PMAIP1 COPS5 PDCD6 CCDC47 FLOT1 SERP1 PDIA2 OPA3 PRL ATF6B EGFR HMGCR GORASP2 TP53 DNAJA1 HSPA5 P4HTM MAPK10 HP SLC6A4 MATN1 SOAT1 STUB1 C1S BCL2L11 CAPN1 GLA CDK1 PSMA5 XDH CDC42 GFPT1 ATP2A3 NSFL1C FOXRED2 TMEM129 SQSTM1 MTTP SSR2 TRIB3 MATN3 DNAJB12 FBXO2 CTNNB1 NFKB1 SERPINA1 TH BRCA1 PRDX4 SREBF1 CRH EDEM3 COL10A1 NOTCH3 FKBP10 M6PR COL9A3 CCR6 SERPINA3 DPM2 EXTL1 TMX3 HSPA9 CREB3L3 PLA2G6 DMPK NGF BECN1 PSMC6 TMED4 JPH1 SEL1L AGR2 IGF1 BSG DSP AUP1 CYB5R4 SRPRB HSP90AB1 ERLEC1 BCL2 UBXN4 ACTC1 UFL1 ZDHHC6 FKBP14 NNT SLC2A1 OXT TMCC1 CYP1A2 CTH CASQ1 ERO1B IGFBP1 ATM ATP2A2 ERMP1 GET4 KCNQ1 BMP2 IGF2BP2 GSR MAPK1 DERL3 ATXN2 BRSK2 EIF2AK4 SELENON TFRC TCF7L2 CDIPT AVP CASP7 GJA1 GSK3A TFEB DRD5 FPR2 STBD1 TMEM33 TLN1 PSEN2 C9orf72 HSD11B2 CRHR1 CYP21A2 MAN1A1 APAF1 RNF186 HLA-A DNAJC10 CASP12 POR NR3C2 OSBPL3 RAC1 PDIA3 ICMT U2AF1 ABL1 SHH COL9A2 HLA-B ARSG UFD1 ELAVL1 ATF3 GOSR2 VCL DSG3 PTGS2 RPSA HSPA2 CRYAA DSPP G6PC3 BCL2L1 STT3A TGM2 UFC1 CANT1 MGST1 APOB SCAMP5 CAMK2G MAPK8IP1 SURF4 COMP PPP1R15B GAPDH PTGS1 VAPB ATG10 NHLRC1 UBA52 EIF2AK1 RTN3 PML HSPA6 ORMDL3 IL6 GCG SEC62 UBE2K G6PC1 PIEZO1 CD4 RYR3 NIBAN1 RPS27A TIA1 ALB SERPINI1 CPT2 NOS3 SEC23A EP300 LMNA SULT1A3 QDPR TUSC3 CAV3 FKRP FGFR3 DDX11 CES1 RNF103 MFN2 JUP HDGF RNFT1 SEC16A TRIM13 ALG3 SGTA MAPK3 SEC31A TTN CASP3 RCN2 TXN FOXO3 CEBPB AGER EMD ERP27 PDX1 BGLAP EIF2AK3 LRP5 KCNH2 TRIP11 CYBA CST3 MYOC USP25 PTGIS EEF2 LIPC HMGB1 FUS SEC24B HSD11B1 LEP ACE MAP1LC3A TLR9 SREBF2 ERGIC2 APEX1 ITGB1 ATP2C1 NPY ATXN3 UBXN6 EXTL3 RYR2 SEC63 F8 XBP1 SEC31B TOMM40 SOD2 ACP1 PTEN TARDBP ATP6V0D1 SERPINE1 TNFRSF10B NQO1 ALG13 NPC1 PPARG CAPN2 SP1 TEX264 GSTP1 DSG2 INPP5K FURIN WFS1 ASPH ERAP2 EBP SIGMAR1 TMEM208 DNAH8 TGFB1 MYC HSF1 UBQLN2 PARP1 KPNB1 SEC61A1 HSPA13 CUL1 BNIP1 UBL4A SLC8A1 MMP9 CNGA3 HLA-DRA PARK7 CLU GP6 PRKAA2 EXTL2 SEC61G KCNJ11 SEC13 STIM1 ERO1A TRPC1 GRINA SVIP DYSF NR3C1 GBA1 SLC37A4 TNFRSF1A USO1 DHCR7 CALM1 CP TF POMT2 EDEM1 AIFM1 TMED7 ZC3H12A HLA-DRB1 SRP68 PIK3CG RELA SCG5 TMX1 ATP2A1 TMED2 RASGRF2 GATA1 LNPK DNM1L FCGR2B EIF4E AGTR1 TRAPPC2 EGF RCN1 LPIN1 PPIB CTSB SFTPC CREB3L1 RASGRF1 CUL7 AQP11 MMP2 MAP2 GPT YIF1A CDK5 CLCN1 LMAN2 UBA5 PSMD2 ADAM10 MAP1LC3B TLR4 COPA TMUB2 TRPM4 SAR1B DES LPL HFE OSBP AIF1 STARD3 YOD1 ALG1 COG7 HM13 KRT14 COPB1 TRAF2 PRKAA1 MAP2K1 APOA4 SEC23B RPN2 PPARA SCFD1 PTPN11 SELENOS TTR PTH GBF1 CD40 NLRP1 H6PD SELENOK AFP GPER1 CLGN SLC26A2 SCN5A SSR1 INSIG1 GPR37 DAB2IP PRNP SCAP P4HB IAPP VEGFA ATF6 DUSP19 STC2 JPH3 GSK3B ALG11 DCN BCAP31 OPA1 INSR VKORC1 JPH2 ANXA5 MBTPS2 STX18 CCL2 PIK3R1 DNAJB2 RPN1 DNAJB1 ARL6IP1 PIK3R2 NOX4 JKAMP TOR1B RNF5 CXXC1 BOK ERP29 HSD17B10 IFNG DDIT3 SERPINC1 KNG1 RAB2A IL10 RNF183 F2 KLHDC3 CYB5R3 UBE2G2 STAU1 BACE1 CACNA1S CPQ SHISA5 NLRP3 DNAJB11 EDN1 MANF DMD IVL G3BP1 TNF EPO UBAC2 FOXO1 RYR1 ITPR1 ADIPOQ RRBP1 SNCA ESYT2 GET3 ITPR2 CXCL8 UFM1 LGI4 TATDN2 UBE4B CACNB4 CASP8 BAG1 UBQLN4 TTPA VCP ERLIN2 DNAJB9 CDKN3 CASQ2 DPAGT1 UGT1A1 MAGEA3 SEC61B BAX UBE2D2 PDIA6 BHLHA15 GOLPH3 TXNDC5 STAT3 NOTCH1 PINK1 APOE UBXN1 UBE2J1 FGF21 CYCS FBXO6 TYR PARP16 CIB1 TNFSF11 NFE2L1 HSPA8 CREBRF RNF121 PTK2 TMED9 EIF2B5 SERPINA7 ITIH4 HSPA1B SEC24C TERT EIF2AK2 HSPD1 BBC3 ANK2 CRYAB SRPRA ARSH DERL2 RNF185 ATF4 CSTB ELANE MGAT5 GUSB APP MAPK14 SPAST PKD2 ALG2 RAB6A CYBB INS USP14 POMC SEC22B BDNF EDNRA SAR1A CALHM1 CDKAL1 GOLGA2 NRBF2 VCAM1 OSBPL8 TMEM117 HLA-DRB3 USP13 ADD1 HTRA2 GABARAP CHAC1 HMOX1 UBB UBQLN1 CCDC88B VIM ASNS NPPB PPP1R15A NCK2 ERLIN1 MAPK8 CAV1 DHCR24 SESN2 G6PD SIL1 PPP2CB DNAJC3 NGLY1 RHOA ADRB2 RUNX2 DERL1 TMED10 PRDM10 GANAB CD36 GSTM1 PTPN1 FABP1 TMBIM6 CALR3 TFG TTC23L AKAP9 PPARGC1A KDELR1 RHBDD1 TXNIP TOR1A ORAI1 SDF2 TSPYL2 EEF1A1 RTN4 HSPA1L UGGT2 BET1 ALOX15 DPM1 SRPX PON2 ANKS4B AKT1 HSP90AA1 PRKCA MAPKAPK2 GFAP UBE4A ZBTB17 ARFGAP1 TAP2 AGR3 SEC23IP RER1 MAP2K7 COL1A2 ICAM1 CACNA1C CLN3 SLN ARSA PNKD CASP9 WNT1 CREB3 MYH6 STIP1 TMEM67 KTN1 UGGT1 RNF175 SGTB GOSR1 CTSK UBE2G1 TMEM43 HSP90B1 CDK5RAP3 RB1 TRPV4 TNFSF10 LMAN1 COL1A1 GABARAPL1 ECPAS PRKCD SCD RECK CREB1 F9 MOGS BFAR THBS1 CD8A SOD1 HSPA4 UBE2D1 HYOU1 DDRGK1 HTT ELN IGF2R MARCHF6 PPP2R5B FASLG WIPI1 FMR1 MBTPS1 SDF2L1 SGPP2 CANX MIA2 SCN4A KDR SOX9 DSC2 CDH2 SSR4 SEC11A CKAP4 KDELR2 HEXA PPP1CA NUPR1 IL1B SERPINA2 SGK1 CTSD CALR TLR2 MYH7 JUN THBS4 COL9A1 TGFB3 TPP1 PSEN1 DCTN1 ACAN EPM2A JPH4 MAPT CYP2E1 MAP3K5 ERN2 KDELR3 NCK1 PRDX1 ERN1 SERPINH1 MAN2A1 BSCL2 ZFAND2B ERAP1 CFTR PKP2 SCN2A ESYT1 FAS TXNDC12 DNAJC18 VWF PRKCSH RAB10 TMEM259 PKD1 CCND1 TBL2 CTDSP2 PTPN2 NOS2 SHC1 USP19 CREB3L2 VDAC1 CREB3L4 MDM2 PRDX5 CYB5A IER3IP1 NPLOC4 CAT YKT6 C1R HIF1A TAP1 SIRT1 MAN1B1 HSPH1 MCL1 UBE2D3 RTN1 PIGN UBC TRPC4 TMUB1 SSR3 CDKN1A PLOD2 APOA1 STX17 LDLR SERP2 NFE2L2 GPX1 ESR1 ACADVL ERGIC3 CXCR4
Column: 12967_2023_4547_MOESM17_ESM.xlsx-MSigDB_and_Genecards_ERS_genes-x
Caption: as the input genes of unsupervised clustering. These genes were summarized in Additional file **17**  Additional file 17. Table S2: ERS related genes identified in this study

Genes (189): COL1A2 TNFSF11 PKP2 SLC2A1 SNAP25 UGT1A1 TMEM33 MATN3 ACTC1 CPT2 TRPM4 KCNQ1 LEP PRKCA NPY KDR JPH1 RCN3 SEC11A TAPBP DDOST NOS2 GUSB HMGCR RER1 ATP2A3 SEC31A SLC6A4 TRAF2 HERPUD1 DDIT3 WIPI1 CD36 PTGIS UBXN4 VCL THBS4 JPH2 SERPINE1 ERP27 KLHDC3 PLN MFN2 THBS1 BCL2 ERGIC3 APAF1 PNKD CRYAB CDH2 IL7 VWF SPP1 PSMA5 PRDX5 UBE2J2 TEX264 ANKS4B FBXO6 TMEM259 ORMDL3 MAP1LC3A POR HSPA6 TRPC1 CCL2 EXTL2 BAX USP19 ITPR1 MATN1 NR3C1 SCFD1 NFKB1 CYCS FOS ADIPOQ OPA3 PPARA SLC37A4 ENO2 CTDSP2 DNAJC3 TGFB3 RUNX2 GSTM1 CANT1 DSG3 HSD17B10 VKORC1 CASP2 GSR DSG2 HP ATF4 TRIM25 ATF3 CCR6 ITGB1 RNF186 EDNRA SHISA5 G6PC3 LMNA UBE4B G3BP1 SLC26A2 CCDC47 FKBP10 CDKAL1 ERAP1 CALR3 RCN1 TXNIP VEGFA APOE PMM2 FGFR3 FABP1 CLN3 CLU CXCR4 TMUB1 VAPB TMEM129 NOTCH3 ALG1 PRKCD SRPX RHBDD1 BDNF PKD2 ANXA5 ORAI1 SGPP2 TMUB2 MAP2K1 EIF2AK4 SERPINA3 CASP8 COPB1 PIK3R1 CASP4 CAV1 CFTR COG7 RASGRF2 COL10A1 EGR1 COMP TTPA RNFT1 GABARAPL1 PRNP TNFSF10 EIF2AK1 FCGR2B AQP11 HSD11B2 TSPYL2 KRT14 HSPB1 EGF SREBF2 TOMM40 TTC23L STBD1 SRC GJA1 HIF1A BACE1 BECN1 EDEM2 NOX4 MYC IGF1 VIM CUL7 ASNS TG SERPINH1 SCAP PPARG NPC1 CTSB TUSC3 TATDN2 OSBPL8 COL1A1
Column: 12967_2023_4547_MOESM17_ESM.xlsx-189_prognostic_ERS_genes-x
Caption: as the input genes of unsupervised clustering. These genes were summarized in Additional file **17**  Additional file 17. Table S2: ERS related genes identified in this study

Genes (15): IFNG CCL5 PRF1 CD8A GZMA CD8B EOMES TBX21 CXCL9 GZMB IL12A IL12B STAT1 CXCL10 CXCL11
Column: 12967_2023_4547_MOESM22_ESM.xlsx-CI_genes-CI_genes
Caption: [54]. The COX-IS score was calculated using pro- and anti-tumorigenic inflammatory factors (Additional file **22**)  Additional file 22. Table S7: COX-IS genes

Genes (10): CSF3 PTGS2 IL1A CXCL8 IL6 CXCL2 IL1B CXCL1 CCL2 VEGFA
Column: 12967_2023_4547_MOESM22_ESM.xlsx-CP_genes-CP_genes
Caption: [54]. The COX-IS score was calculated using pro- and anti-tumorigenic inflammatory factors (Additional file **22**)  Additional file 22. Table S7: COX-IS genes

Genes (122): HLA-A CX3CR1 CCR6 CXCL17 TNFSF9 HLA-DPB1 TAPBP CCL21 CD86 CD70 HLA-DPA1 CXCL10 HLA-G CCR3 CD48 CXCR1 CCL28 CXCL5 NT5E CXCL14 CXCL2 CX3CL1 CXCR6 CCL22 TNFSF15 CXCL16 B2M CXCR5 CXCL9 CXCR4 TNFSF4 HLA-DMA CCL11 CD28 CCL20 CXCL6 HLA-E IL2RA XCL2 CCR8 KLRC1 HLA-DMB CCL17 TNFSF13 TNFSF14 CCR9 CCL25 CXCL3 CD276 HLA-C TNFRSF17 HLA-DQA2 IL6R IL6 HLA-DOA LTA CCL2 CCL24 CCL8 ENTPD1 CXCL12 TNFRSF18 CCR1 ICOSLG MICB TNFRSF25 CCL19 TNFSF18 TNFRSF4 HHLA2 TNFRSF13C HLA-DQB1 CXCL1 HLA-DRA CCL7 CD40 CXCL13 TAP2 TNFSF13B RAET1E PVR CCL16 CD40LG TNFRSF13B CXCL8 CD80 XCR1 CCL3 TNFRSF14 HLA-B CCL15 CCR7 ICOS CCL18 CXCR2 TNFRSF9 CCR4 TMIGD2 BTNL2 CCL4 HLA-DOB KLRK1 HLA-F CCR10 CCL23 HLA-DQA1 HLA-DRB1 XCL1 CCR2 CD27 CCL5 CCR5 CXCL11 TNFRSF8 CCL13 TAP1 CCL1 CCL27 ULBP1 CCL14 CCL26 CXCR3
Column: 12967_2023_4547_MOESM18_ESM.xlsx-Table_S3_122_immune_molecules-ID
Caption: follows: method = 'ssgsea', KCDF = 'Gaussian'. Then, we collected 122 immunomodulators (Additional file **18**)  Additional file 18. Table S3: 122 immune molecules collected from previous studies

Paper: PMC10566095 (part 2 of 2)
